Paper: PMC8323665
Gene lists read by software from the paper's tables and supplementary files (Rummagene). Names were converted to human gene symbols, whatever the organism studied; row order is not kept.

Column: v1.xml-Table_2-Unnamed_0
Genes (5): C3, C4A, C5, C6, C7
